Source: Rummagene, which extracts columns of genes from supplementary tables. Genes are given as human symbols even where the study used another organism, and not in the table's order.

Genes (133): GRN, PSMA6, TGFBI, B2M, ASRGL1, SHMT1, HTRA1, SLPI, CELA1, C4B, LTBP4, ACAT1, DCPS, PRSS2, CAP1, LYVE1, BHMT, FN1, LTF, PGLYRP2, PRKCSH, COL18A1, C1R, LCN2, PGAM1, ICAM1, ETFDH, CTSB, SOD3, HPX, ZDHHC20, CLPS, LYST, RNH1, F7, REG1A, RIDA, JCHAIN, ADAMTSL2, AMY2A, ALB, WFDC2, EFNA1, PRDX4, CTSS, CLEC4F, CLU, CP, CDH1, NME2, TIMP1, RNASE4, CD248, CTRB1, TF, SYCN, CLEC11A, EFEMP2, PNLIPRP1, TKT, VCP, HSD17B10, PIGR, FSTL1, AGXT2, FGG, ACAT2, PTPRG, PPIA, CACNA2D2, LIMS1, NCAM2, NPC2, VASP, HAGH, HAMP, KNG1, DPYS, FGB, THBS1, ZPBP2, SERPINC1, MB, CXCL16, AMBP, INSR, PIWIL4, CFH, LYZ, QSOX1, ITIH2, REG3A, ITIH4, CCN2, IDH1, GAPDH, IGFBP4, LRG1, FGA, AK3, GOT2, MBL2, CD5L, TFF2, BTD, NRP1, TBCA, ETFB, GKN1, MSH6, ITIH1, GDA, HP, CAT, PRG4, IL1RAP, C1QB, LAP3, TNC, FBLN2, ECHS1, ALDOB, SPARCL1, F9, TNFRSF1A, ALCAM, FGL1, GCHFR, PSMC5, PSMD9, PSMA7, ALDH1A1, COL15A1
Column: pmed.0050123.st005.xls-Table_S3-Unnamed_3
Caption: p < 0.05 in cancer samples (PDAC or PanIN or both) compared to controls (**Table S5**)  Proteins Up-Regulated in PDAC and/or PanIN Mouse Plasma(79 KB XLS)  Click here for additional data file

Paper: PMC2504036
